Paper: PMC11456473
Gene lists read by software from the paper's tables and supplementary files (Rummagene). Names were converted to human gene symbols, whatever the organism studied; row order is not kept.

Column: DataSheet1.docx-1-Primer
Genes (27): CCL26, IL34, CCL18, TNFSF15, IRF7, IL6, GAPDH, CDHR1, INTS15, TNFSF10, NPAS2, MRPS21, ISX, IRF5, MMP13, IFNG, LITAF, MX1, IRF9, MT4, CYP2C18, TNFSF8, SERPINF2, XCL1, RBBP7, TNFSF13B, CCL4
